Source: Rummagene, which extracts columns of genes from supplementary tables. Genes are given as human symbols even where the study used another organism, and not in the table's order.

Genes (6): ZBTB7C, CDKAL1, MICA, ALKAL2, MSRA, IRF4
Column: jogh-13-06027.pdf-0-Related_genes

Paper: PMC10346132
